Paper: PMC13577014
Source: Rummagene, which extracts columns of genes from supplementary tables. Genes are given as human symbols even where the study used another organism, and not in the table's order.

Column: v1.xml-Table_1-Nearest_Gene; iovs-67-11-19_s002.xlsx-ST4-Unnamed_5
Genes (18): ABCA1, ARHGEF12, BICC1, CELF2, CLIC5, COL8A2, EXOC2, GAS7, LMO7, LMX1B, LOXL1, MAPT, ME3, PDE7B, RALGPS1, TCF12, TMCO1, TXNRD2

Column: iovs-67-11-19_s002.xlsx-ST13-Unnamed_13
Genes (40): ACAD10, AFAP1, ANGPT1, ANKH, ATXN2, BCAS3, BRAP, C14orf39, CADM2, CAV1, CAV2, CCDC91, CDH11, COL11A1, EGLN3, EMID1, ETS1, FERMT2, FMNL2, FNDC3B, GMDS, HECTD4, MICAL3, MYOC, NAA25, OVOL2, PNPT1, POU6F2, PRSS23, PTHLH, PTPN11, RPL6, SCFD2, SEMA3E, SH2B3, SLC2A12, THSD7A, TMEM181, TRAFD1, TRIB2

Column: iovs-67-11-19_s002.xlsx-ST14-Unnamed_13
Genes (68): ABCA1, ADAMTS8, ARHGEF12, ARL17B, BICC1, CBY1, CLIC5, COL4A3, COL8A2, DDX17, DMC1, DNALI1, DYSF, EHBP1L1, ETV7, EXOC2, FAM227A, FAM89B, FBXO32, GAS7, GCAT, GNB1L, GNL2, GTPBP1, H1-0, JOSD1, KALRN, KANSL1, KBTBD8, KCTD20, KDELR3, LMX1B, LOXL1, LTBP3, MAD1L1, MAPT, ME3, MEAF6, NTAQ1, OR11L1, OR14A16, OR9H1, PDE7B, PLEKHS1, POU2F3, PXT1, RALGPS1, RNF212, RSPO1, SCYL1, SNIP1, SPON2, SRSF3, STK38, SUN2, TCF12, TES, TFAM, TFAP2B, TFEC, TLCD5, TMCO1, TOMM22, TRIOBP, TXNRD2, VCAM1, ZNF280D, ZNF638

Column: iovs-67-11-19_s002.xlsx-ST20-Supplementary_Table_19_The_genes_from_POAG_Nedrex_disease_model
Genes (52): ABCA1, APP, ATP1A3, BICC1, CELF2, CFTR, CLIC5, COL8A2, CSK, CUL3, ELAVL1, FBLN5, FN1, FOXF2, GAS7, GPR88, H4C16, HNRNPA1, IL3, LAMTOR5, LMO7, LMX1B, LOXL1, MAPT, MFAP4, MOV10, MYC, MYCN, NCOR1, NXF1, P4HA2, PDE7B, PML, POTEF, RALGPS1, SOX2, SRPK1, SRSF3, TBP, TCF12, TCF3, TFAP2B, TFEC, TMCO1, TNIP2, TOP3B, TRIM33, TRIM67, TXNRD2, UBAP2L, YWHAB, YWHAG

Column: iovs-67-11-19_s002.xlsx-ST21-Supplementary_Table_20_The_genes_from_IOP_denpendent_Nedrex_disease_model
Genes (32): ABCA1, ABLIM2, ALDH9A1, BTK, CAND1, CDC37, CDC42, CREB5, DDRGK1, DDX1, DGKG, DISC1, EGFR, ELAVL1, ESR2, EWSR1, EZH2, GRIK4, HNRNPL, LIN7C, LMBR1L, LMX1B, MYC, NCOR1, PDE7B, PDLIM4, PRKN, RHBDD3, TGOLN2, TMCO1, TTN, ZRANB1

Column: iovs-67-11-19_s002.xlsx-ST22-Supplementary_Table_21_The_genes_from_IOP_indenpendent_Nedrex_disease_model
Genes (54): ABCA1, ABLIM2, ACTA1, ALDH9A1, ATP6V0A1, BICC1, C9orf72, CCT7, CD81, CDKN1A, CDKN2A, CDKN2B, CFTR, CUL3, EGFR, FGFR3, GNB1L, HERC5, HLA-B, HNRNPA2B1, HNRNPCL2, HNRNPL, HSP90AB1, KDM1A, KIF14, KRAS, LIN7C, MAPT, MDM4, MKRN2, MOV10, NCOR1, PRKN, PRPF8, PSEN1, PSMC3, PUM1, REL, RNF4, RPA3, SIX1, SIX6, SRSF3, STK38, STUB1, TLE1, TLE5, TMCO1, TP53, TRIM25, TRIM67, TXNRD2, UQCRFS1, VIRMA
